Paper: PMC2663971
Source: Rummagene, which extracts columns of genes from supplementary tables. Genes are given as human symbols even where the study used another organism, and not in the table's order.

Column: v1.xml-TABLE_2-Gene
Genes (61): SOX4, TLE3, GNAI2, KLF15, MTA2, CRABP1, GATA3, TCF7, TCF12, TRIM25, ARID1A, SPIB, BAHD1, ELK3, ZBTB48, TBX21, DBP, IKZF1, CCDC88C, MTA3, ESR1, RBAK, ARHGEF2, ZFP3, ZKSCAN1, ZNF771, THRAP3, ELK4, POU6F1, CUX1, PPRC1, KDM6B, UNK, PCBP2, CTBP2, POU2F1, ZNF384, HMGA1, FLI1, IARS2, ZSCAN22, TCF3, BRD3, ZFP28, KLF2, GIMAP6, ZKSCAN5, SPI1, ZSCAN21, BTF3, GSE1, ZBTB20, KLF13, TRIM24, ZFP41, ZFP90, PAX1, NCOR2, TRIM28, YY1, SBF1
